Paper: PMC8261504 (part 180 of 183)
Source: Rummagene, which extracts columns of genes from supplementary tables. Genes are given as human symbols even where the study used another organism, and not in the table's order.

Column: ADVS-8-2101458-s006.xlsx-S_Table_8_1_TCGA-Unnamed_1338
Caption: Supporting Table 8.1  Click here for additional data file
Genes (10): ANKRD12, DOCK7, FAT1, IFT46, LCP2, NMU, POLR2K, RXYLT1, STARD7, TRIM38

Column: ADVS-8-2101458-s006.xlsx-S_Table_8_1_TCGA-Unnamed_1339
Caption: Supporting Table 8.1  Click here for additional data file
Genes (9): ENTREP1, FASTKD1, GIT2, KCNMB1, PFAS, PSPN, VAPA, ZFP91, ZNF134

Column: ADVS-8-2101458-s006.xlsx-S_Table_8_1_TCGA-Unnamed_1340
Caption: Supporting Table 8.1  Click here for additional data file
Genes (10): C5orf22, CLK4, DIXDC1, KCTD2, NDE1, RBBP5, TMSB4Y, UTP25, YWHAZ, ZNF337

Column: ADVS-8-2101458-s006.xlsx-S_Table_8_1_TCGA-Unnamed_1341
Caption: Supporting Table 8.1  Click here for additional data file
Genes (9): ANP32A, GTF2E1, HTR7, IQGAP2, IRF4, MYBBP1A, PAPSS2, SLC1A3, ZC3H11A

Column: ADVS-8-2101458-s006.xlsx-S_Table_8_1_TCGA-Unnamed_1342
Caption: Supporting Table 8.1  Click here for additional data file
Genes (10): FAM50B, GCC1, GOLPH3, IFRD1, MAGT1, OSMR, PELP1, RSPH14, SNRPA, UBR7

Column: ADVS-8-2101458-s006.xlsx-S_Table_8_1_TCGA-Unnamed_1343
Caption: Supporting Table 8.1  Click here for additional data file
Genes (7): BET1, CEP162, CPOX, FAM8A1, FYB1, ITPKC, SENP1

Column: ADVS-8-2101458-s006.xlsx-S_Table_8_1_TCGA-Unnamed_1344
Caption: Supporting Table 8.1  Click here for additional data file
Genes (9): CARD6, CD36, CD83, FLII, IL10RA, PARD6A, SF3B1, TEX264, ZNF157

Column: ADVS-8-2101458-s006.xlsx-S_Table_8_1_TCGA-Unnamed_1345
Caption: Supporting Table 8.1  Click here for additional data file
Genes (10): CCDC150, CD86, GOLIM4, LRRC43, SLC17A4, TAF5L, TMEM165, TP53, ZBTB35, ZNF24

Column: ADVS-8-2101458-s006.xlsx-S_Table_8_1_TCGA-Unnamed_1346
Caption: Supporting Table 8.1  Click here for additional data file
Genes (8): BCL7A, DHX9, EIF4B, GART, GPX8, PRR29, SLC71A1, TCEA1

Column: ADVS-8-2101458-s006.xlsx-S_Table_8_1_TCGA-Unnamed_1347
Caption: Supporting Table 8.1  Click here for additional data file
Genes (10): AGO3, B3GNT7, EEF1AKMT1, FRG1, LBR, MAST4, OR2J3, RSRC1, TLR1, VRK1

Column: ADVS-8-2101458-s006.xlsx-S_Table_8_1_TCGA-Unnamed_1348
Caption: Supporting Table 8.1  Click here for additional data file
Genes (9): ATP5PF, FGF2, HMBOX1, MCM6, PIK3R1, PPP1R12B, RAB21, RAB30, WIPI2

Column: ADVS-8-2101458-s006.xlsx-S_Table_8_1_TCGA-Unnamed_1349
Caption: Supporting Table 8.1  Click here for additional data file
Genes (9): AURKB, DSCC1, MRPL3, PPT1, PSORS1C1, PTCRA, SDCBP, SERF1A, SMARCA2

Column: ADVS-8-2101458-s006.xlsx-S_Table_8_1_TCGA-Unnamed_1350
Caption: Supporting Table 8.1  Click here for additional data file
Genes (10): C2orf76, COX7A1, DESI1, GRAP, LARP1, LTB, MCCC2, POLH, SF3B3, SNX4

Column: ADVS-8-2101458-s006.xlsx-S_Table_8_1_TCGA-Unnamed_1351
Caption: Supporting Table 8.1  Click here for additional data file
Genes (10): ANKRD54, ARPC3, CDC27, FCHO2, HSD17B4, LST1, MINPP1, NPIPB15, PAH, TMSB4Y

Column: ADVS-8-2101458-s006.xlsx-S_Table_8_1_TCGA-Unnamed_1352
Caption: Supporting Table 8.1  Click here for additional data file
Genes (10): ACTL6A, ARL2BP, CCR2, CUL1, DDX28, DNAJC13, F2R, GDPD3, LY6G6F, ZSCAN32

Column: ADVS-8-2101458-s006.xlsx-S_Table_8_1_TCGA-Unnamed_1353
Caption: Supporting Table 8.1  Click here for additional data file
Genes (10): ACTR2, CXorf38, DPF3, DYNLT1, LY6G6D, MGAT2, PURB, SAXO6, TTK, ZFYVE16

Column: ADVS-8-2101458-s006.xlsx-S_Table_8_1_TCGA-Unnamed_1354
Caption: Supporting Table 8.1  Click here for additional data file
Genes (9): ATP6V1B2, BYSL, DHX15, GTF2H4, HNRNPA1, MALL, MPIG6B, NUP160, RHOBTB3

Column: ADVS-8-2101458-s006.xlsx-S_Table_8_1_TCGA-Unnamed_1355
Caption: Supporting Table 8.1  Click here for additional data file
Genes (9): CHEK2, CYB5R1, ERCC3, IK, RAE1, RASA2, SAPCD1, STAG2, ZNF544

Column: ADVS-8-2101458-s006.xlsx-S_Table_8_1_TCGA-Unnamed_1356
Caption: Supporting Table 8.1  Click here for additional data file
Genes (10): AATF, ARID2, COPS2, FAM174A, FGFR1OP2, GMPS, LMO2, MYO5C, SYNGAP1, ZC3HAV1

Column: ADVS-8-2101458-s006.xlsx-S_Table_8_1_TCGA-Unnamed_1357
Caption: Supporting Table 8.1  Click here for additional data file
Genes (9): CCDC14, CLEC7A, F2R, FCRL2, KIF4A, PAM, SP140, SUCLA2, ZKSCAN4

Column: ADVS-8-2101458-s006.xlsx-S_Table_8_1_TCGA-Unnamed_1358
Caption: Supporting Table 8.1  Click here for additional data file
Genes (9): FANCE, LRCH4, MUTYH, NFATC1, PNMA1, PTEN, RWDD3, SEL1L3, XPO1

Column: ADVS-8-2101458-s006.xlsx-S_Table_8_1_TCGA-Unnamed_1359
Caption: Supporting Table 8.1  Click here for additional data file
Genes (10): ATM, CBLB, FER, HMG20A, MIPEP, MX2, PCM1, PNPLA1, RRN3, RTF1

Column: ADVS-8-2101458-s006.xlsx-S_Table_8_1_TCGA-Unnamed_1360
Caption: Supporting Table 8.1  Click here for additional data file
Genes (10): CSNK1G2, DMXL1, KRI1, LRRC71, MSH2, NECTIN1, PI16, PIK3C3, PPT2, UBE2R2

Column: ADVS-8-2101458-s006.xlsx-S_Table_8_1_TCGA-Unnamed_1361
Caption: Supporting Table 8.1  Click here for additional data file
Genes (9): C1D, FAM170A, FETUB, M6PR, MDFI, PTPRK, SPATA7, SUB1, TTLL4

Column: ADVS-8-2101458-s006.xlsx-S_Table_8_1_TCGA-Unnamed_1362
Caption: Supporting Table 8.1  Click here for additional data file
Genes (8): C4BPB, CCDC88A, GTF2H4, ITPKC, PISD, RRN3, SRFBP1, ZFTRAF1

Column: ADVS-8-2101458-s006.xlsx-S_Table_8_1_TCGA-Unnamed_1363
Caption: Supporting Table 8.1  Click here for additional data file
Genes (9): CKAP5, MEP1A, NTPCR, PIGC, RTEL1, TCF7, TM2D2, TMPO, VRK2

Column: ADVS-8-2101458-s006.xlsx-S_Table_8_1_TCGA-Unnamed_1364
Caption: Supporting Table 8.1  Click here for additional data file
Genes (9): C6orf141, CENPE, CYFIP1, GOLGA2, KIF20A, LEF1, POLA2, ZNF207, ZRSR2

Column: ADVS-8-2101458-s006.xlsx-S_Table_8_1_TCGA-Unnamed_1365
Caption: Supporting Table 8.1  Click here for additional data file
Genes (10): CLCN7, CXXC5, ECI1, FANCE, IQGAP3, PRKAR2B, RPL10, TFAP2D, YBX1, ZGRF1

Column: ADVS-8-2101458-s006.xlsx-S_Table_8_1_TCGA-Unnamed_1366
Caption: Supporting Table 8.1  Click here for additional data file
Genes (10): CTNND1, DNA2, FSCN2, IGIP, PAQR8, S100P, STC1, TAPBP, TRIM25, UBE2K

Column: ADVS-8-2101458-s006.xlsx-S_Table_8_1_TCGA-Unnamed_1367
Caption: Supporting Table 8.1  Click here for additional data file
Genes (10): AHCY, C16orf89, CASP6, CYSTM1, DAZAP1, EIF5AL1, ERBB2, PLSCR3, RIMS1, TOE1

Column: ADVS-8-2101458-s006.xlsx-S_Table_8_1_TCGA-Unnamed_1368
Caption: Supporting Table 8.1  Click here for additional data file
Genes (10): ACOT11, BCL10, DELE1, DEPP1, KHDC3L, KPNA3, NCK1, NFASC, PLLP, PTOV1

Column: ADVS-8-2101458-s006.xlsx-S_Table_8_1_TCGA-Unnamed_1369
Caption: Supporting Table 8.1  Click here for additional data file
Genes (10): AGFG2, CFAP206, CTCF, KIF3C, LIAT1, MAPK8, NGLY1, PFDN6, RBIS, SH3RF2

Column: ADVS-8-2101458-s006.xlsx-S_Table_8_1_TCGA-Unnamed_1370
Caption: Supporting Table 8.1  Click here for additional data file
Genes (10): ARHGEF37, CBL, CYSRT1, DHX9, GRIK2, HNRNPH3, NAA10, RASSF8, TBCE, TOR1AIP2

Column: ADVS-8-2101458-s006.xlsx-S_Table_8_1_TCGA-Unnamed_1371
Caption: Supporting Table 8.1  Click here for additional data file
Genes (10): AHSA1, CIT, ENOPH1, LOX, NRG2, PRDM1, SART1, SOS2, SPATS1, SYNPO

Column: ADVS-8-2101458-s006.xlsx-S_Table_8_1_TCGA-Unnamed_1372
Caption: Supporting Table 8.1  Click here for additional data file
Genes (9): CATSPERD, DRAM2, HNRNPH1, PPP1R2B, PRDM2, RFX6, WDR77, YTHDC1, ZNF337

Column: ADVS-8-2101458-s006.xlsx-S_Table_8_1_TCGA-Unnamed_1373
Caption: Supporting Table 8.1  Click here for additional data file
Genes (9): BID, COQ3, FGF18, GTF3C2, IL17RA, LAMA2, PIAS2, RASGRP2, TMEM50B

Column: ADVS-8-2101458-s006.xlsx-S_Table_8_1_TCGA-Unnamed_1374
Caption: Supporting Table 8.1  Click here for additional data file
Genes (8): CREBRF, DMRT2, GMNN, MAT2B, MSH3, PA2G4, SLC7A6, TAAR6

Column: ADVS-8-2101458-s006.xlsx-S_Table_8_1_TCGA-Unnamed_1375
Caption: Supporting Table 8.1  Click here for additional data file
Genes (10): ABCE1, ADCY2, CPEB4, DNAJC3, IDH3B, MRPL42, SPIRE2, TCF21, TGFBR1, TTC28

Column: ADVS-8-2101458-s006.xlsx-S_Table_8_1_TCGA-Unnamed_1376
Caption: Supporting Table 8.1  Click here for additional data file
Genes (10): CSNK1D, DDX27, ELAVL1, GAR1, IL6ST, PDE7B, PRIMPOL, STOML2, WDR17, ZDHHC11

Column: ADVS-8-2101458-s006.xlsx-S_Table_8_1_TCGA-Unnamed_1377
Caption: Supporting Table 8.1  Click here for additional data file
Genes (9): ELAC2, GBP5, KLF10, MSH6, NAA15, PHACTR2, RPS7, SET, SUSD6

Column: ADVS-8-2101458-s006.xlsx-S_Table_8_1_TCGA-Unnamed_1378
Caption: Supporting Table 8.1  Click here for additional data file
Genes (10): BTF3, EIF4H, ERP44, IRX2, NFX1, POM121, RANBP9, SAMD5, SLC30A7, TPR

Column: ADVS-8-2101458-s006.xlsx-S_Table_8_1_TCGA-Unnamed_1379
Caption: Supporting Table 8.1  Click here for additional data file
Genes (10): CFAP210, DDX41, DHTKD1, GNA15, IFNA2, NFIX, PIK3CG, SH3BP2, TAS2R1, ULBP2

Column: ADVS-8-2101458-s006.xlsx-S_Table_8_1_TCGA-Unnamed_1380
Caption: Supporting Table 8.1  Click here for additional data file
Genes (10): AQP3, ATPAF1, KPNB1, OPRM1, RAB4A, RBM15, RETREG1, RPIA, RPL15, SLC33A1

Column: ADVS-8-2101458-s006.xlsx-S_Table_8_1_TCGA-Unnamed_1381
Caption: Supporting Table 8.1  Click here for additional data file
Genes (10): HCCS, LMBRD2, MAK, PDE7A, PHKA1, RANGAP1, SCYL2, SP2, TIAM2, WASF2

Column: ADVS-8-2101458-s006.xlsx-S_Table_8_1_TCGA-Unnamed_1382
Caption: Supporting Table 8.1  Click here for additional data file
Genes (10): ARHGEF40, CCT4, FNDC1, GDNF, H3C11, PITPNA, PLEKHA5, PSMG1, SRSF1, VPS35

Column: ADVS-8-2101458-s006.xlsx-S_Table_8_1_TCGA-Unnamed_1383
Caption: Supporting Table 8.1  Click here for additional data file
Genes (10): ANKRD44, BRD1, HELLS, MAP3K4, MAZ, NAPEPLD, NYX, SLC25A32, SYNE4, TTC33

Column: ADVS-8-2101458-s006.xlsx-S_Table_8_1_TCGA-Unnamed_1384
Caption: Supporting Table 8.1  Click here for additional data file
Genes (9): ABHD17C, DNA2, DNAH5, HCN1, MMS19, PIM1, RCN1, SET, UBE2M

Column: ADVS-8-2101458-s006.xlsx-S_Table_8_1_TCGA-Unnamed_1385
Caption: Supporting Table 8.1  Click here for additional data file
Genes (9): ADNP, ANKRD55, ARMC2, IDI1, PDCD4, PLAG1, POFUT2, RAF1, TIMM44

Column: ADVS-8-2101458-s006.xlsx-S_Table_8_1_TCGA-Unnamed_1386
Caption: Supporting Table 8.1  Click here for additional data file
Genes (8): ANKRD45, CSF3, DUT, EPRS1, LAP3, PSMD3, TRIM41, ZBED3

Column: ADVS-8-2101458-s006.xlsx-S_Table_8_1_TCGA-Unnamed_1387
Caption: Supporting Table 8.1  Click here for additional data file
Genes (10): ATP5MJ, CTH, DMD, EIF5AL1, HMGB1, MIER3, SAE1, SERPINB9, TMEFF2, TNRC18

Column: ADVS-8-2101458-s006.xlsx-S_Table_8_1_TCGA-Unnamed_1388
Caption: Supporting Table 8.1  Click here for additional data file
Genes (10): CPQ, DOCK2, IRAG2, MTFMT, NLK, PDE4D, POLRMT, SLC7A5, TUBB2A, WDR1

Column: ADVS-8-2101458-s006.xlsx-S_Table_8_1_TCGA-Unnamed_1389
Caption: Supporting Table 8.1  Click here for additional data file
Genes (10): DEPDC1B, FAM217A, GATA2, IRF4, MCM3, PSMA2, RPN2, SFXN1, TENT5A, TPPP3

Column: ADVS-8-2101458-s006.xlsx-S_Table_8_1_TCGA-Unnamed_1390
Caption: Supporting Table 8.1  Click here for additional data file
Genes (9): ERCC8, ERLIN2, HBP1, IL2RG, KRT7, NREP, PIK3CB, RAD51B, TLE3

Column: ADVS-8-2101458-s006.xlsx-S_Table_8_1_TCGA-Unnamed_1391
Caption: Supporting Table 8.1  Click here for additional data file
Genes (9): DYNC1LI2, FXN, HBS1L, HMGB2, HTR1A, MAK, MAX, NKRF, ZBTB14

Column: ADVS-8-2101458-s006.xlsx-S_Table_8_1_TCGA-Unnamed_1392
Caption: Supporting Table 8.1  Click here for additional data file
Genes (9): AVPR1A, COPB2, GALK1, GFOD1, PDCD10, RAB1A, SREK1IP1, TMEM243, UPK1B

Column: ADVS-8-2101458-s006.xlsx-S_Table_8_1_TCGA-Unnamed_1393
Caption: Supporting Table 8.1  Click here for additional data file
Genes (8): CSF2RA, F2RL2, FBXL5, FLOT2, LEKR1, PPP4R3B, RIPOR2, TGDS

Column: ADVS-8-2101458-s006.xlsx-S_Table_8_1_TCGA-Unnamed_1394
Caption: Supporting Table 8.1  Click here for additional data file
Genes (8): ARRDC3, HACD1, PACRG, PPP1R14B, RNF39, TSFM, TSLIG3B, UBFD1

Column: ADVS-8-2101458-s006.xlsx-S_Table_8_1_TCGA-Unnamed_1395
Caption: Supporting Table 8.1  Click here for additional data file
Genes (9): BIRC2, C6orf47, CACNA1A, KIAA0825, LMTK2, POU4F1, PSMA1, SHLD1, TCERG1

Column: ADVS-8-2101458-s006.xlsx-S_Table_8_1_TCGA-Unnamed_1396
Caption: Supporting Table 8.1  Click here for additional data file
Genes (9): AP3M2, DLGAP2, GLRX, GRP, IK, RASSF1, SIK3, WWC3, ZBTB12

Column: ADVS-8-2101458-s006.xlsx-S_Table_8_1_TCGA-Unnamed_1397
Caption: Supporting Table 8.1  Click here for additional data file
Genes (9): C1orf54, EBNA1BP2, ECRG4, GPAM, MATN2, POT1, PRRT1, SNRNP70, ZNF318

Column: ADVS-8-2101458-s006.xlsx-S_Table_8_1_TCGA-Unnamed_1398
Caption: Supporting Table 8.1  Click here for additional data file
Genes (8): AGER, CEACAM7, EFNA5, MAP3K3, PHB2, SEMA4F, SYNC, TENM4

Column: ADVS-8-2101458-s006.xlsx-S_Table_8_1_TCGA-Unnamed_1399
Caption: Supporting Table 8.1  Click here for additional data file
Genes (8): ATXN3, CHST7, EPB41L4A, FAM3D, IP6K3, PARD3, SPOP, TSR3

Column: ADVS-8-2101458-s006.xlsx-S_Table_8_1_TCGA-Unnamed_1400
Caption: Supporting Table 8.1  Click here for additional data file
Genes (8): BCAN, IKBKG, IPO7, MCC, POLDIP3, TCP11, TMPRSS3, TXK

Column: ADVS-8-2101458-s006.xlsx-S_Table_8_1_TCGA-Unnamed_1401
Caption: Supporting Table 8.1  Click here for additional data file
Genes (8): CCDC112, CD19, MAML1, MBTPS1, RASAL2, SLC26A1, SLC26A8, URB2

Column: ADVS-8-2101458-s006.xlsx-S_Table_8_1_TCGA-Unnamed_1402
Caption: Supporting Table 8.1  Click here for additional data file
Genes (8): CCDC167, DDX18, ORC5, PITPNM3, PSTK, RALY, TMED9, ZNF608

Column: ADVS-8-2101458-s006.xlsx-S_Table_8_1_TCGA-Unnamed_1403
Caption: Supporting Table 8.1  Click here for additional data file
Genes (8): BTBD9, CFAP92, FERRY3, FNIP1, KCNA1, MTMR4, PRMT3, RFX5

Column: ADVS-8-2101458-s006.xlsx-S_Table_8_1_TCGA-Unnamed_1404
Caption: Supporting Table 8.1  Click here for additional data file
Genes (8): DPP7, ELF1, IFNAR1, MOCS1, MTF1, RNF139, ROR1, ZCCHC10

Column: ADVS-8-2101458-s006.xlsx-S_Table_8_1_TCGA-Unnamed_1405
Caption: Supporting Table 8.1  Click here for additional data file
Genes (8): CDKL3, HMGN2, LRFN2, NXT1, RCOR1, RGS9, SLC25A14, ZFHX2

Column: ADVS-8-2101458-s006.xlsx-S_Table_8_1_TCGA-Unnamed_1406
Caption: Supporting Table 8.1  Click here for additional data file
Genes (7): ABLIM1, ICAM2, KLRC4, PIBF1, SMAD4, SMC1A, TRPC7

Column: ADVS-8-2101458-s006.xlsx-S_Table_8_1_TCGA-Unnamed_1407
Caption: Supporting Table 8.1  Click here for additional data file
Genes (8): ACVR1B, BRD8, COL19A1, DRC5, HS3ST6, OBI1, PAPSS1, PAX6

Column: ADVS-8-2101458-s006.xlsx-S_Table_8_1_TCGA-Unnamed_1408
Caption: Supporting Table 8.1  Click here for additional data file
Genes (8): CDC25C, CLIC5, INSIG1, NECTIN1, NOXA1, PEX13, POLR1A, VRK2

Column: ADVS-8-2101458-s006.xlsx-S_Table_8_1_TCGA-Unnamed_1409
Caption: Supporting Table 8.1  Click here for additional data file
Genes (8): CDC123, CYCS, LRRTM2, PCBP4, RCAN2, RNF175, RUFY1, SRSF10

Column: ADVS-8-2101458-s006.xlsx-S_Table_8_1_TCGA-Unnamed_1410
Caption: Supporting Table 8.1  Click here for additional data file
Genes (8): ARHGEF10L, BAZ1A, CSTF2, MITF, PGAP2, PLAC8L1, POGLUT1, TNFRSF21

Column: ADVS-8-2101458-s006.xlsx-S_Table_8_1_TCGA-Unnamed_1411
Caption: Supporting Table 8.1  Click here for additional data file
Genes (8): ACRBP, C5orf46, CARNMT1, KPNA1, NAT1, PGK2, PLAGL2, TBX6

Column: ADVS-8-2101458-s006.xlsx-S_Table_8_1_TCGA-Unnamed_1412
Caption: Supporting Table 8.1  Click here for additional data file
Genes (7): BOLA2, CBX7, CD74, CFHR2, DEFB110, POU2F1, RNF145

Column: ADVS-8-2101458-s006.xlsx-S_Table_8_1_TCGA-Unnamed_1413
Caption: Supporting Table 8.1  Click here for additional data file
Genes (8): BCL7A, CD180, CD48, FAT2, FGF14, GSTA2, GTF3C1, RNF214

Column: ADVS-8-2101458-s006.xlsx-S_Table_8_1_TCGA-Unnamed_1414
Caption: Supporting Table 8.1  Click here for additional data file
Genes (8): CYLC1, DCDC1, GSTA3, HAVCR1, HNRNPR, KMT2C, MAGOHB, ROBO1

Column: ADVS-8-2101458-s006.xlsx-S_Table_8_1_TCGA-Unnamed_1415
Caption: Supporting Table 8.1  Click here for additional data file
Genes (8): ANKRD26, BMP5, IL13RA1, LCN2, NDUFAF7, PTH1R, SLIT3, STIM2

Column: ADVS-8-2101458-s006.xlsx-S_Table_8_1_TCGA-Unnamed_1416
Caption: Supporting Table 8.1  Click here for additional data file
Genes (8): DPPA5, FECH, IFRD1, NSD2, PTCH1, UBE2E1, UBTD2, VSIR

Column: ADVS-8-2101458-s006.xlsx-S_Table_8_1_TCGA-Unnamed_1417
Caption: Supporting Table 8.1  Click here for additional data file
Genes (7): ELOVL4, IER3IP1, ITM2B, KIAA1191, SNX6, SPATS2, YWHAE

Column: ADVS-8-2101458-s006.xlsx-S_Table_8_1_TCGA-Unnamed_1418
Caption: Supporting Table 8.1  Click here for additional data file
Genes (8): CASP5, CNR1, MXD3, NASP, PDE1C, PLAC8, TCOF1, TRMT44

Column: ADVS-8-2101458-s006.xlsx-S_Table_8_1_TCGA-Unnamed_1419
Caption: Supporting Table 8.1  Click here for additional data file
Genes (8): CETN3, DOK3, DRC3, GABRR1, HTATIP2, RFTN1, RPLP2, SVIP

Column: ADVS-8-2101458-s006.xlsx-S_Table_8_1_TCGA-Unnamed_1420
Caption: Supporting Table 8.1  Click here for additional data file
Genes (8): BACH2, CNBP, CPPED1, DESI2, MRNIP, PARP2, PARP3, RFWD3

Column: ADVS-8-2101458-s006.xlsx-S_Table_8_1_TCGA-Unnamed_1421
Caption: Supporting Table 8.1  Click here for additional data file
Genes (8): CDC40, DUSP22, EPN2, GPR63, POLR1C, PTPN18, PTPRK, ZNF282

Column: ADVS-8-2101458-s006.xlsx-S_Table_8_1_TCGA-Unnamed_1422
Caption: Supporting Table 8.1  Click here for additional data file
Genes (8): BDH1, CCND3, DTWD1, EIF4B, EMX1, FAXC, KBTBD2, RIPK1

Column: ADVS-8-2101458-s006.xlsx-S_Table_8_1_TCGA-Unnamed_1423
Caption: Supporting Table 8.1  Click here for additional data file
Genes (8): C2CD2L, CHD2, COIL, DCAF5, SCNN1B, SLC22A16, TUBB2A, VENTX

Column: ADVS-8-2101458-s006.xlsx-S_Table_8_1_TCGA-Unnamed_1424
Caption: Supporting Table 8.1  Click here for additional data file
Genes (7): CDYL, HS3ST5, ONECUT1, PHKA2, PUM3, SETX, TMEM209

Column: ADVS-8-2101458-s006.xlsx-S_Table_8_1_TCGA-Unnamed_1425
Caption: Supporting Table 8.1  Click here for additional data file
Genes (7): CDK2, ERAP1, FAM162B, FANK1, PRMT2IP, RACK1, SCFD1

Column: ADVS-8-2101458-s006.xlsx-S_Table_8_1_TCGA-Unnamed_1426
Caption: Supporting Table 8.1  Click here for additional data file
Genes (8): CHAF1B, CRNN, GYS1, PDE6D, RREB1, TMEM244, TYK2, UBTF

Column: ADVS-8-2101458-s006.xlsx-S_Table_8_1_TCGA-Unnamed_1427
Caption: Supporting Table 8.1  Click here for additional data file
Genes (7): ALDH1L1, DDX42, DENND11, SYCP2L, TCERG1, TRPS1, YIPF4

Column: ADVS-8-2101458-s006.xlsx-S_Table_8_1_TCGA-Unnamed_1428
Caption: Supporting Table 8.1  Click here for additional data file
Genes (8): BIRC3, DCAF1, FOXA1, GGT1, HIVEP1, KRT32, SKP2, VNN1

Column: ADVS-8-2101458-s006.xlsx-S_Table_8_1_TCGA-Unnamed_1429
Caption: Supporting Table 8.1  Click here for additional data file
Genes (7): ECE2, FASTKD2, KATNBL1, PDHB, RBM24, RFX4, SMCR8

Column: ADVS-8-2101458-s006.xlsx-S_Table_8_1_TCGA-Unnamed_1430
Caption: Supporting Table 8.1  Click here for additional data file
Genes (8): ACKR5, CCT3, HMGB2, POP5, PPP3CA, RGS13, RNF144B, ZC3H12D

Column: ADVS-8-2101458-s006.xlsx-S_Table_8_1_TCGA-Unnamed_1431
Caption: Supporting Table 8.1  Click here for additional data file
Genes (8): CHERP, DICER1, E2F3, HAUS7, IL13RA1, NUP43, OSMR, PKHD1L1

Column: ADVS-8-2101458-s006.xlsx-S_Table_8_1_TCGA-Unnamed_1432
Caption: Supporting Table 8.1  Click here for additional data file
Genes (8): ARL6IP4, CARMIL1, CD22, DR1, PAICS, RAET1E, SLC26A2, TMCO5A

Column: ADVS-8-2101458-s006.xlsx-S_Table_8_1_TCGA-Unnamed_1433
Caption: Supporting Table 8.1  Click here for additional data file
Genes (7): ANKRD9, BRPF1, C6orf118, EDRF1, HFE, TPP2, TRAF6

Column: ADVS-8-2101458-s006.xlsx-S_Table_8_1_TCGA-Unnamed_1434
Caption: Supporting Table 8.1  Click here for additional data file
Genes (8): ABCF2, C1R, H1-4, NUP42, P2RY2, RNF138, TBXT, USP37

Column: ADVS-8-2101458-s006.xlsx-S_Table_8_1_TCGA-Unnamed_1435
Caption: Supporting Table 8.1  Click here for additional data file
Genes (7): AP5M1, BRAF, BTN3A2, CD55, COPS3, KLF2, TMBIM6

Column: ADVS-8-2101458-s006.xlsx-S_Table_8_1_TCGA-Unnamed_1436
Caption: Supporting Table 8.1  Click here for additional data file
Genes (7): BTN3A3, DEK, FAM107B, MC2R, PITPNC1, RPL34, UVRAG

Column: ADVS-8-2101458-s006.xlsx-S_Table_8_1_TCGA-Unnamed_1437
Caption: Supporting Table 8.1  Click here for additional data file
Genes (8): ARAP1, ARHGAP11A, DHCR24, FBXL13, FRMD1, LBP, M6PR, ZSCAN9

Column: ADVS-8-2101458-s006.xlsx-S_Table_8_1_TCGA-Unnamed_1438
Caption: Supporting Table 8.1  Click here for additional data file
Genes (7): ACVR1B, DACT2, HMMR, KCTD11, NRXN2, PTPN6, RNF115

Column: ADVS-8-2101458-s006.xlsx-S_Table_8_1_TCGA-Unnamed_1439
Caption: Supporting Table 8.1  Click here for additional data file
Genes (8): BCL3, DDR1, FDPS, GSR, ITPKC, TAF15, THBS2, YIF1A

Column: ADVS-8-2101458-s006.xlsx-S_Table_8_1_TCGA-Unnamed_1440
Caption: Supporting Table 8.1  Click here for additional data file
Genes (7): APOM, CDC42BPB, IL1R1, PGLS, RNF114, SAMHD1, U2AF1

Column: ADVS-8-2101458-s006.xlsx-S_Table_8_1_TCGA-Unnamed_1441
Caption: Supporting Table 8.1  Click here for additional data file
Genes (8): CPM, EIF3E, FAM20C, LRRC59, LY6G5B, MAGI1, MYDGF, POLG

Column: ADVS-8-2101458-s006.xlsx-S_Table_8_1_TCGA-Unnamed_1442
Caption: Supporting Table 8.1  Click here for additional data file
Genes (6): KLHL7, LMO7, MAP7, MRPS5, PDGFA, ST6GALNAC4

Column: ADVS-8-2101458-s006.xlsx-S_Table_8_1_TCGA-Unnamed_1443
Caption: Supporting Table 8.1  Click here for additional data file
Genes (8): ANGPTL2, DGKE, FABP5, GPER1, ODR4, RNF5, RORC, TRIM35

Column: ADVS-8-2101458-s006.xlsx-S_Table_8_1_TCGA-Unnamed_1444
Caption: Supporting Table 8.1  Click here for additional data file
Genes (8): CHST12, HSD17B8, LTF, LYPLA1, MYORG, PXN, SHH, TMEM170B

Column: ADVS-8-2101458-s006.xlsx-S_Table_8_1_TCGA-Unnamed_1445
Caption: Supporting Table 8.1  Click here for additional data file
Genes (7): CEP19, DRD1, KIFC1, PPP2R1A, PSMC3IP, SPRED2, SRP19

Column: ADVS-8-2101458-s006.xlsx-S_Table_8_1_TCGA-Unnamed_1446
Caption: Supporting Table 8.1  Click here for additional data file
Genes (8): AP3B1, CSE1L, HTR2A, PDGFRA, SCIN, SNED1, TCN2, ZBTB9

Column: ADVS-8-2101458-s006.xlsx-S_Table_8_1_TCGA-Unnamed_1447
Caption: Supporting Table 8.1  Click here for additional data file
Genes (8): ABCB5, BCR, FCHO1, HMOX1, MBOAT1, PLS1, PPARD, RBMS2

Column: ADVS-8-2101458-s006.xlsx-S_Table_8_1_TCGA-Unnamed_1448
Caption: Supporting Table 8.1  Click here for additional data file
Genes (8): A4GALT, ACAT1, ATP11A, CENPA, COMMD2, KCTD20, OSBPL11, WIPF3

Column: ADVS-8-2101458-s006.xlsx-S_Table_8_1_TCGA-Unnamed_1449
Caption: Supporting Table 8.1  Click here for additional data file
Genes (7): C1D, EEPD1, GALNT6, HNRNPC, TBC1D22B, TCL1A, ZEB2

Column: ADVS-8-2101458-s006.xlsx-S_Table_8_1_TCGA-Unnamed_1450
Caption: Supporting Table 8.1  Click here for additional data file
Genes (6): ALKBH1, CLP1, DDC, IFNA16, TMEM176A, ZFAND3

Column: ADVS-8-2101458-s006.xlsx-S_Table_8_1_TCGA-Unnamed_1451
Caption: Supporting Table 8.1  Click here for additional data file
Genes (8): ASB1, BLM, HNRNPR, TAF8, TAGLN3, UBE2S, VSTM2A, ZNF853

Column: ADVS-8-2101458-s006.xlsx-S_Table_8_1_TCGA-Unnamed_1452
Caption: Supporting Table 8.1  Click here for additional data file
Genes (8): CD36, CTDSP2, GALNT17, HNRNPA0, LILRA2, MAD2L1BP, MAGI3, RBMX

Column: ADVS-8-2101458-s006.xlsx-S_Table_8_1_TCGA-Unnamed_1453
Caption: Supporting Table 8.1  Click here for additional data file
Genes (8): ARPC1B, ASNS, EFHC1, LDLR, LRRC73, RPL10A, SOS2, TMEM270

Column: ADVS-8-2101458-s006.xlsx-S_Table_8_1_TCGA-Unnamed_1454
Caption: Supporting Table 8.1  Click here for additional data file
Genes (8): CLIP2, DUX1, FBXO9, GPR137B, NUP188, PARVG, RHOV, UBE2D4

Column: ADVS-8-2101458-s006.xlsx-S_Table_8_1_TCGA-Unnamed_1455
Caption: Supporting Table 8.1  Click here for additional data file
Genes (8): CD38, CDC7, LIFR, LRRC1, LRRC42, MORN5, PRC1, SRRM3

Column: ADVS-8-2101458-s006.xlsx-S_Table_8_1_TCGA-Unnamed_1456
Caption: Supporting Table 8.1  Click here for additional data file
Genes (8): KIAA1586, LILRA1, PTGS1, SAFB, SCARA3, SLC12A9, SRGAP2, UPK3B

Column: ADVS-8-2101458-s006.xlsx-S_Table_8_1_TCGA-Unnamed_1457
Caption: Supporting Table 8.1  Click here for additional data file
Genes (6): DNAJC24, EXOC4, NCBP3, TNFSF10, UBA2, ZFAND2B

Column: ADVS-8-2101458-s006.xlsx-S_Table_8_1_TCGA-Unnamed_1458
Caption: Supporting Table 8.1  Click here for additional data file
Genes (7): CCDC43, FAM135A, MIMS1, PTPN3, SETD2, STEAP1, ZNF207

Column: ADVS-8-2101458-s006.xlsx-S_Table_8_1_TCGA-Unnamed_1459
Caption: Supporting Table 8.1  Click here for additional data file
Genes (7): CYP4F3, FZD1, LIPH, MTX2, TCF25, TTK, ZFX

Column: ADVS-8-2101458-s006.xlsx-S_Table_8_1_TCGA-Unnamed_1460
Caption: Supporting Table 8.1  Click here for additional data file
Genes (6): PITPNC1, PNRC1, SPDYE3, TDP1, TEFM, TOPBP1

Column: ADVS-8-2101458-s006.xlsx-S_Table_8_1_TCGA-Unnamed_1461
Caption: Supporting Table 8.1  Click here for additional data file
Genes (7): CHD7, DYSF, FBXO24, FIG4, FILIP1, INSIG1, RSL1D1

Column: ADVS-8-2101458-s006.xlsx-S_Table_8_1_TCGA-Unnamed_1462
Caption: Supporting Table 8.1  Click here for additional data file
Genes (7): ADORA1, C5orf34, OSGIN2, RPF2, STOML2, TCERG1, ZAN

Column: ADVS-8-2101458-s006.xlsx-S_Table_8_1_TCGA-Unnamed_1463
Caption: Supporting Table 8.1  Click here for additional data file
Genes (7): ADNP, CEPT1, FAHD2A, FUT8, ORAI2, RALGPS2, TPD52L1

Column: ADVS-8-2101458-s006.xlsx-S_Table_8_1_TCGA-Unnamed_1464
Caption: Supporting Table 8.1  Click here for additional data file
Genes (7): ATG3, COL10A1, HINT3, IRAK1, KIAA1217, PRKAR2B, SLC34A2

Column: ADVS-8-2101458-s006.xlsx-S_Table_8_1_TCGA-Unnamed_1465
Caption: Supporting Table 8.1  Click here for additional data file
Genes (7): COL6A2, GAS2L2, GPR22, LTF, RNF146, RPS19, UBE3A

Column: ADVS-8-2101458-s006.xlsx-S_Table_8_1_TCGA-Unnamed_1466
Caption: Supporting Table 8.1  Click here for additional data file
Genes (7): BABAM2, C7orf57, EYA4, GTPBP6, ING3, SNRPE, TACC1

Column: ADVS-8-2101458-s006.xlsx-S_Table_8_1_TCGA-Unnamed_1467
Caption: Supporting Table 8.1  Click here for additional data file
Genes (7): CPED1, CR2, DOLPP1, FDFT1, KCTD14, PRKACB, TBPL1

Column: ADVS-8-2101458-s006.xlsx-S_Table_8_1_TCGA-Unnamed_1468
Caption: Supporting Table 8.1  Click here for additional data file
Genes (7): ADAM22, ANKUB1, CCDC28A, CRHBP, HIF1A, LMOD2, MMP8

Column: ADVS-8-2101458-s006.xlsx-S_Table_8_1_TCGA-Unnamed_1469
Caption: Supporting Table 8.1  Click here for additional data file
Genes (7): ADGRG6, CALU, CARM1, PPP2R5E, RMND1, SAFB2, SLC9A1

Column: ADVS-8-2101458-s006.xlsx-S_Table_8_1_TCGA-Unnamed_1470
Caption: Supporting Table 8.1  Click here for additional data file
Genes (7): FLNC, GLYR1, NFKB1, SGPL1, SLC41A3, UST, ZBTB35

Column: ADVS-8-2101458-s006.xlsx-S_Table_8_1_TCGA-Unnamed_1471
Caption: Supporting Table 8.1  Click here for additional data file
Genes (7): CPA4, DOCK11, FADS2, GINM1, LCA5L, RPGRIP1, SRRT

Column: ADVS-8-2101458-s006.xlsx-S_Table_8_1_TCGA-Unnamed_1472
Caption: Supporting Table 8.1  Click here for additional data file
Genes (7): CFAP47, GNB3, NFE2L3, P2RX4, SOFU1, TOR1A, TULP4

Column: ADVS-8-2101458-s006.xlsx-S_Table_8_1_TCGA-Unnamed_1473
Caption: Supporting Table 8.1  Click here for additional data file
Genes (6): CSDE1, KCTD1, RPA2, STAMBPL1, SYTL3, TAS2R60

Column: ADVS-8-2101458-s006.xlsx-S_Table_8_1_TCGA-Unnamed_1474
Caption: Supporting Table 8.1  Click here for additional data file
Genes (7): ABITRAM, MICB, MPHOSPH10, NPIPB15, PLG, TCAF2, TMPRSS4

Column: ADVS-8-2101458-s006.xlsx-S_Table_8_1_TCGA-Unnamed_1475
Caption: Supporting Table 8.1  Click here for additional data file
Genes (6): ACSBG1, GPR65, INTS7, ME1, OR2A14, SIK3

Column: ADVS-8-2101458-s006.xlsx-S_Table_8_1_TCGA-Unnamed_1476
Caption: Supporting Table 8.1  Click here for additional data file
Genes (7): ELK1, FCF1, IKBKE, NRN1, SCAMP2, ZNF254, ZNF398

Column: ADVS-8-2101458-s006.xlsx-S_Table_8_1_TCGA-Unnamed_1477
Caption: Supporting Table 8.1  Click here for additional data file
Genes (7): ANKS1A, CIPC, GRK5, SLC35B3, STIL, TAX1BP3, ZNF775

Column: ADVS-8-2101458-s006.xlsx-S_Table_8_1_TCGA-Unnamed_1478
Caption: Supporting Table 8.1  Click here for additional data file
Genes (5): CASP6, NELFA, POGZ, RNF32, TFAP2A

Column: ADVS-8-2101458-s006.xlsx-S_Table_8_1_TCGA-Unnamed_1479
Caption: Supporting Table 8.1  Click here for additional data file
Genes (7): ADAMTS9, BTC, KIF13A, PAPOLB, RPS6, TGFB2, ZMYND8

Column: ADVS-8-2101458-s006.xlsx-S_Table_8_1_TCGA-Unnamed_1480
Caption: Supporting Table 8.1  Click here for additional data file
Genes (7): CPSF3, FEZ1, FUBP1, LIN7A, TACC2, TNRC18, ZNF322

Column: ADVS-8-2101458-s006.xlsx-S_Table_8_1_TCGA-Unnamed_1481
Caption: Supporting Table 8.1  Click here for additional data file
Genes (7): COL28A1, GUSB, H3C11, LIMK1, NONO, PLIN3, TMEM156
